Paper: PMC13294479
Gene lists read by software from the paper's tables and supplementary files (Rummagene). Names were converted to human gene symbols, whatever the organism studied; row order is not kept.

Column: 41467_2026_70810_MOESM6_ESM.xlsx-Suppl_Fig_25-GeneName; 41467_2026_70810_MOESM6_ESM.xlsx-Suppl_Fig_25-GeneName
Genes (2098): AASDH, ABCA1, ABCA12, ABCA5, ABCA7, ABCB1, ABCB4, ABCC2, ABCC4, ABCG4, ABL2, ABLIM3, ABRAXAS1, ABTB2, ACD, ACKR2, ACOT7, ACP7, ACSL4, ACSM4, ACTA2, ACTN1, ACTN3, ACTR1B, ACTR6, ACVR2B, ADAM19, ADAM8, ADAMTS1, ADAMTS13, ADAMTS16, ADAMTS6, ADAMTS7, ADAMTSL4, ADCY5, ADGRB2, ADGRE2, ADGRG1, ADGRG6, ADGRV1, ADHFE1, ADM, ADM2, ADNP, ADRB1, ADRB2, ADSS1, ADTRP, AEN, AFAP1L1, AFAP1L2, AGO4, AHDC1, AHNAK2, AIF1L, AJUBA, AK1, AK8, AK9, AKAP12, AKNA, AKNAD1, AKR1B1, ALDH1A1, ALDH1A3, ALDH1L2, ALDH2, ALDH3A2, ALDH6A1, ALDH8A1, ALG10B, ALPK1, ALPK2, ALPK3, ALS2CL, ALX4, AMBP, AMN1, AMOTL1, AMOTL2, AMPD3, ANGPT4, ANGPTL4, ANK2, ANKRA2, ANKRD1, ANKRD10, ANKRD12, ANKRD13B, ANKRD29, ANKRD33B, ANKRD36, ANKRD37, ANKZF1, ANO9, ANTXR2, ANXA3, ANXA8, ANXA9, AOX1, AP4S1, APBB3, APLN, APLP2, APOL3, APOLD1, ARAP3, ARB2A, ARC, ARFGEF3, ARHGAP12, ARHGAP23, ARHGAP32, ARHGDIB, ARHGEF10L, ARHGEF2, ARHGEF28, ARHGEF4, ARID5A, ARL15, ARL4C, ARL8A, ARLN, ARMC2, ARMH4, ARMS2, ARRDC3, ARSI, ARV1, ASB5, ASB9, ASF1A, ASNS, ASPNAT, ATAD3A, ATAD3B, ATF3, ATG16L2, ATG4C, ATL1, ATOSB, ATP1B1, ATP2B4, ATP6V0A4, ATP7A, ATP8A1, ATP8B1, ATP9A, ATXN3, AUNIP, AVEN, AVPR2, AXL, B3GALT5, B3GNT3, B4GALNT3, BACE1, BACE2, BAG3, BAIAP2, BAIAP3, BAMBI, BATF3, BBOF1, BBS10, BBS12, BBS9, BCAR1, BCAR3, BCHE, BCL2, BCL2L1, BCL3, BCL6, BCO1, BDH2, BDKRB2, BDNF, BEAN1, BEST3, BFSP1, BHLHE41, BICDL1, BICRAL, BID, BIN1, BKGD, BLACAT1, BLOC1S5, BLTP1, BMAL2, BMF, BMP6, BNC1, BNC2, BNIP3L, BOP1, BORCS7, BPGM, BRF2, BRWD3, BSN, BTBD19, BTC, BTN3A1, BTN3A2, BTN3A3, BUD31, BYSL, C11orf24, C11orf68, C11orf71, C11orf86, C11orf96, C12orf75, C14orf93, C15orf62, C17orf113, C17orf75, C18orf32, C1QTNF1, C1QTNF8, C1orf21, C1orf226, C1orf52, C21orf91, C2CD2, C2CD2L, C2CD3, C2CD5, C2orf15, C2orf68, C2orf92, C3, C5orf24, C5orf63, C6orf132, C6orf141, C7orf57, CA10, CA11, CA14, CA5B, CA9, CABLES1, CACNA1G, CALCOCO1, CALD1, CALHM4, CAMK2N1, CAPN15, CAPS, CAPS2, CARD8, CARF, CARMIL2, CASKIN1, CASP1, CASP10, CATSPER1, CATSPER2, CATSPERG, CATSPERQ, CAVIN1, CBLB, CCBE1, CCDC120, CCDC121, CCDC137, CCDC146, CCDC149, CCDC159, CCDC167, CCDC171, CCDC181, CCDC187, CCDC191, CCDC198, CCDC30, CCDC39, CCDC61, CCDC68, CCDC7, CCDC74A, CCDC74B, CCDC78, CCDC80, CCDC85C, CCDC86, CCDC92, CCIN, CCL2, CCL5, CCN1, CCN2, CCNA1, CCND2, CCND3, CCNG2, CCNJL, CD109, CD163L1, CD24, CD40, CD44, CD96, CDC20, CDC25A, CDC34, CDC37, CDC42EP1, CDC42EP2, CDC42EP3, CDCP1, CDH16, CDH18, CDH2, CDH23, CDH6, CDK14, CDKL2, CDKN1A, CDT1, CEBPB, CEBPD, CELF2, CEMIP, CEND1, CEP170B, CEP290, CEP44, CEP97, CETN3, CFAP144, CFAP251, CFAP418, CFAP45, CFAP47, CFAP53, CFAP57, CFAP69, CFP, CGAS, CGGBP1, CHAC1, CHD5, CHIC2, CHPF, CHRFAM7A, CHST11, CHST3, CHST7, CHST9, CHSY3, CILP2, CISH, CITED2, CITED4, CKAP4, CLBA1, CLDN11, CLDN14, CLDN16, CLDN23, CLDN4, CLDN9, CLIC3, CLIC4, CLMB, CLPS, CLPSL2, CLTB, CLUH, CLYBL, CNIH2, CNIH3, CNN2, CNOT6, CNPY4, CNTN5, COA5, COCH, COG8, COL11A2, COL12A1, COL17A1, COL1A1, COL28A1, COL3A1, COL5A2, COL5A3, COL6A1, COL6A2, COL9A3, COLQ, COPG2, COPZ2, COQ8A, CORO1A, CORO2A, CORO2B, COTL1, COX20, COXFA4L3, CP, CPA4, CPED1, CPLX1, CPNE5, CPQ, CPTP, CRACR2B, CRB2, CREB5, CREBRF, CREG1, CRIM1, CRIP1, CRIP2, CRIPT, CRMP1, CRYBG2, CSF1, CSF2RA, CSF3, CSK, CSPG5, CSRNP1, CSRP1, CST6, CTF1, CTH, CTIF, CTNNAL1, CTNNBIP1, CTPS1, CTSE, CTSS, CTXND1, CXCL1, CXCL2, CXCL6, CXCL8, CXCR4, CXCR6, CXXC4, CYB5R2, CYBRD1, CYFIP2, CYP24A1, CYP27A1, CYP27B1, CYP2E1, CYP2S1, CYP4V2, CYP51A1, CYS1, CYTH3, DAB2, DAB2IP, DACH1, DACH2, DACT3, DAGLB, DAPK1, DAW1, DAXX, DBP, DCAF11, DCAF4, DCDC1, DCP1B, DCST2, DDA1, DDIT3, DDIT4, DDIT4L, DDO, DDX43, DDX51, DENND2B, DENND6A, DENND6B, DEPDC4, DET1, DGAT2, DGKZ, DHCR24, DHCR7, DHFR2, DHRS12, DHRS3, DHX37, DIRAS1, DISP3, DKK1, DKK3, DLGAP3, DLL4, DLX2, DLX4, DMC1, DMPK, DMTN, DNAH1, DNAH11, DNAH7, DNAI4, DNAJC14, DNAJC19, DNAJC6, DNHD1, DOCK11, DOHH, DOP1B, DORIP1, DPF1, DPF3, DPH6, DPP4, DPY19L1, DRAP1, DRC9, DSCAML1, DTWD1, DTWD2, DTX2, DTX4, DUOX1, DUS3L, DUSP1, DUSP10, DUSP2, DUSP23, DUSP5, DUSP7, DYSF, E2F1, E2F2, EBI3, EBNA1BP2, ECH1, EDN1, EDN2, EEF1A2, EFCAB7, EFHB, EFHD1, EFHD2, EGR1, EGR4, EHD1, EID2B, EIF4EBP1, ELANE, ELAPOR1, ELF3, ELK4, ELL2, EMC8, EMP1, ENC1, ENDOU, ENG, ENO4, ENOX1, ENTPD1, ENTPD2, ENTPD7, ENTPD8, EPAS1, EPHA10, EPHA2, EPHA3, EPHA4, EPHA6, EPHB2, EPHX2, EPOR, ERCC2, ERFE, ERN1, ESAM, ESPN, ESPNL, ETFDH, ETS1, ETS2, ETV4, ETV7, EXOC6, EXPH5, EZH1, EZR, F3, F8A1, F8A3, FA2H, FADS1, FAM107B, FAM110A, FAM110C, FAM114A2, FAM149B1, FAM217B, FAM222A, FAM228B, FAM241A, FAM24B, FAM43A, FAM86B1, FAM89A, FAM89B, FARSA, FAS, FAT4, FBLIM1, FBRSL1, FBXL14, FBXL18, FBXL20, FBXO15, FBXO17, FBXO25, FBXO48, FBXO6, FDXACB1, FER, FEZ1, FGF1, FGFR1, FGFR3, FGFR4, FGFRL1, FHIP1A, FHL1, FHL2, FHL3, FHOD1, FHOD3, FIBCD1, FIGN, FJX1, FLII, FLNA, FLNB, FLRT2, FMO5, FN1, FNDC11, FOS, FOSB, FOSL1, FOSL2, FOXA1, FOXA3, FOXC2, FOXD1, FOXL1, FOXL2, FOXO3B, FOXO4, FOXP4, FPGT, FRA10AC1, FRMD3, FRMD6, FSBP, FSCN1, FSIP1, FSTL5, FUT1, FUT9, FUZ, FXYD2, FXYD5, FYN, FZD2, G0S2, GAB3, GABBR2, GABPA, GADD45A, GAL3ST1, GALNT14, GALNT18, GALNT6, GALNT9, GAS1, GAS2L1, GAS6, GATA2, GATA3, GBP1, GBP2, GBP3, GBP4, GBX2, GDPD1, GET4, GFOD1, GFPT2, GGT1, GIPR, GJB2, GJB3, GLDC, GLDN, GLI1, GLI2, GLI3, GLIPR1, GLIPR2, GLIS1, GLS, GMCL1, GNAZ, GNB2, GNG13, GOLGA6L10, GOLGB1, GOLPH3L, GOLT1A, GPC5, GPIHBP1, GPLD1, GPR153, GPR162, GPR17, GPR19, GPR3, GPR37, GPR45, GPR62, GPRASP3, GPRC5A, GPRC5C, GPT2, GPX3, GRAMD1C, GRAMD2B, GRB10, GRB14, GRB7, GRID2, GRIN3B, GRIP1, GSAP, GSTA4, GSTZ1, H1-0, H1-10, H1-2, H2AC13, H2AC6, H2AC8, H2BC11, H2BC12, H2BC18, H2BC21, H2BC26, H2BC5, H2BC9, H3C10, H3C2, H4C1, H4C14, H4C16, H6PD, HAS3, HAVCR1, HBEGF, HBP1, HCAR3, HDAC9, HEBP1, HECW2, HEG1, HELB, HES2, HES4, HES6, HEXIM1, HEXIM2, HEY2, HFE, HGS, HHIPL2, HIPK2, HIVEP1, HKDC1, HLA-A, HLA-E, HLX, HMCN1, HMGA1, HMGCS1, HMGN3, HMGN5, HNF1B, HNRNPA1, HNRNPA1L2, HNRNPA1L3, HNRNPR, HOMER1, HOXA1, HOXA5, HOXA9, HOXB9, HOXD10, HOXD11, HOXD8, HOXD9, HPCAL1, HR, HRCT1, HSD11B1L, HSD11B2, HSD17B14, HSDL1, HSPA12A, HSPB1, HSPG2, HTR1D, HTRA1, HYAL3, HYCC2, ICA1, ICAM1, ICOSLG, ID1, ID2, ID4, IER5, IER5L, IFFO2, IFI16, IFI27L2, IFI44, IFIT1, IFNLR1, IFRD1, IFRD2, IFT140, IFT80, IFT88, IGFBP4, IGFBP6, IGFN1, IGSF10, IGSF23, IL11, IL12A, IL12RB1, IL13RA2, IL15RA, IL16, IL17RB, IL18, IL18R1, IL1R2, IL20RB, IL22RA1, IL31RA, IL32, IL4I1, IL4R, IL6, IL6R, IL7R, IMP4, INAVA, ING4, INKA1, INKA2, INPP5J, INSIG1, INSIG2, INSYN2B, IQCJ-SCHIP1, IQCK, IQCN, IRAK1, IRAK1BP1, IRAK2, IRF5, IRF9, IRX3, ISM1, ISYNA1, ITGA3, ITGA5, ITGAM, ITGB2, ITGB4, ITGB5, ITGB6, ITGB8, ITPKA, ITPRIP, JAG1, JAG2, JAZF1, JDP2, JHY, JPH2, JUN, JUND, KALRN, KANK3, KANSL1L, KANTR, KAZN, KBTBD3, KBTBD7, KCNAB2, KCNB1, KCND1, KCNIP4, KCNJ16, KCNJ2, KCNMB3, KCNN1, KCNS1, KCTD12, KCTD14, KDM4B, KIAA0040, KIAA1328, KIAA1549L, KIAA1755, KIF12, KIF1C, KIF21B, KIF26B, KIF6, KIFC1, KIFC3, KIRREL2, KISS1, KISS1R, KITLG, KIZ, KLB, KLF16, KLF2, KLF4, KLF8, KLHDC2, KLHDC7A, KLHL11, KLHL14, KLHL21, KLHL24, KLHL28, KLHL29, KLHL3, KLHL30, KLHL4, KLRC2, KREMEN2, KRT17, KRT18, KRT7, KRT8, KRT80, KRT86, L1CAM, LAG3, LAMA1, LAMB3, LAMC1, LAMC2, LAMP3, LANCL1, LBHD1, LBX1, LCAT, LDHD, LEAP2, LEF1, LFNG, LGALS3BP, LGR4, LHPP, LHX1, LHX2, LIMK2, LIMS2, LIN7A, LIN7B, LIPG, LIPH, LMBRD1, LMF1, LMTK3, LMX1B, LNP1, LONRF1, LONRF3, LOXL4, LPAR6, LPCAT1, LPIN1, LRCH2, LRCH4, LRIG1, LRP8, LRRC27, LRRC37A, LRRC71, LRRC75A, LRRC75B, LRRCC1, LRRIQ1, LRRN4, LRWD1, LSM14A, LTBP2, LTBR, LUM, LY6K, LYNX1, LYST, LZTFL1, MAD1L1, MAFF, MAFG, MAGEC3, MAL, MAMDC2, MAMDC4, MAN1C1, MAP1A, MAP1B, MAP1S, MAP2K3, MAP3K14, MAP3K7CL, MAP7, MAP7D1, MAPK10, MAPK13, MAPT, MARCKS, MARF1, MARK1, MARS2, MAST4, MATK, MATN2, MATN3, MATR3, MCAM, MCF2L, MCM7, MCOLN2, MCOLN3, MDM4, ME1, ME3, MED15, MED7, MEF2C, MEGF6, MEIOB, MEIS1, METTL15, METTL4, MEX3B, MFSD2A, MGLL, MIB2, MICAL2, MICB, MILR1, MINDY1, MIOX, MISO1, MISP, MISP3, MME, MMP1, MMP16, MMP19, MMP9, MMUT, MN1, MNX1, MOCOS, MOXD1, MR1, MRAP2, MRAS, MREG, MRM1, MROH6, MRPL12, MRPL15, MRPS12, MRPS2, MRTFB, MRTO4, MSI2, MSLN, MSMO1, MSN, MSR1, MSRA, MSX1, MT-ATP8, MTHFD2, MTIF3, MTMR10, MTMR11, MTSS1, MTSS2, MUC16, MUSTN1, MXD3, MXD4, MYADM, MYBBP1A, MYBL2, MYC, MYEOV, MYH16, MYL9, MYLIP, MYO10, MYO1B, MYO1D, MYO5B, MYO9A, MYOM1, MYOT, MYPN, MYT1, MZF1, N4BP2L1, N4BP2L2, N4BP3, NAB2, NABP1, NALF1, NANOS1, NANS, NAPEPLD, NAT1, NAT14, NATD1, NAV2, NAV3, NCDN, NCEH1, NCLN, NCOR2, NDOR1, NDRG1, NDUFA6, NDUFB8, NEBL, NEDD4L, NEGR1, NEURL3, NEXN, NFATC2, NFKB2, NFKBIB, NFKBIE, NFKBIZ, NGF, NHERF1, NHS, NHSL3, NIBAN1, NIBAN2, NICOL1, NID1, NIPAL1, NIPAL2, NIPAL3, NIPAL4, NIPSNAP2, NIPSNAP3A, NIPSNAP3B, NKX2-5, NKX3-1, NLE1, NLGN2, NLRC3, NLRC5, NLRP1, NLRP3, NME2, NMRAL1, NNMT, NOC2L, NOC4L, NOCT, NOG, NOL6, NOS1AP, NOS3, NOVA2, NOXA1, NPAS2, NPAS4, NPC1, NPC2, NPL, NPR1, NPTX1, NPTXR, NPY1R, NR1D1, NR1D2, NR2F1, NR3C1, NR4A2, NR5A2, NREP, NRG1, NRG2, NRIP3, NRP1, NSUN2, NSUN5, NSUN7, NT5E, NTMT1, NTN1, NTN4, NTNG1, NUAK2, NUBPL, NUCKS1, NUDCD1, NUDT12, NUDT18, NUDT3, NWD1, NXPH3, NXT2, NYNRIN, OAS1, ODAD1, ODAD3, ODC1, OLFM2, OLFML1, OR1J4, OR2A7, ORAI1, ORAI3, ORC4, OSBPL5, OSGEPL1, OSGIN1, OTUB2, OTUD7A, P2RY2, P2RY4, P2RY6, P3H3, PABPC4L, PADI1, PADI2, PADI3, PAK6, PALLD, PALM3, PAPPA, PAPSS2, PAQR6, PARP3, PARVA, PAX2, PBX1, PBXIP1, PC, PCCA, PCDH15, PCDH18, PCDH7, PCDHAC2, PCDHB14, PCDHGC3, PCK2, PCLO, PCMTD1, PCMTD2, PCOLCE2, PCP2, PCSK1N, PCSK5, PDCD4, PDE1C, PDE4A, PDE4D, PDE5A, PDE6B, PDE8B, PDE9A, PDF, PDGFB, PDGFC, PDK1, PDLIM2, PDLIM7, PDZD2, PDZK1, PDZK1IP1, PEA15, PEAR1, PECAM1, PECR, PEDS1, PELO, PERM1, PEX11A, PEX2, PEX39, PFDN1, PFDN6, PFKFB4, PFN4, PGAM4, PGAM5, PGAP4, PGF, PGM5, PGPEP1, PHC2, PHF6, PHGDH, PHLDA3, PHLDB2, PHOSPHO2, PHYHIP, PID1, PIEZO1, PIK3CD, PIK3IP1, PIK3R3, PIK3R5, PIK3R6, PILRB, PIM1, PIN4, PIP5KL1, PISD, PITPNM3, PJA2, PKD1L2, PKMYT1, PKP2, PLA2G6, PLA2R1, PLAAT4, PLAT, PLAUR, PLB1, PLCB1, PLCXD1, PLCXD2, PLD6, PLEC, PLEK2, PLEKHA2, PLEKHF1, PLEKHG1, PLEKHG3, PLEKHG4, PLEKHG5, PLEKHN1, PLGLB1, PLIN5, PLK3, PLOD3, PLPP3, PLPPR3, PLXNA1, PLXNA2, PLXNB3, PMAIP1, PMFBP1, PML, PNO1, PNP, PNPLA3, PNPLA8, PNRC1, PODXL, POFUT4, POLI, POLR1G, POLR3GL, POLR3K, POP7, POU2F2, POU6F1, PPARA, PPFIA4, PPIF, PPM1F, PPM1N, PPME1, PPOX, PPP1R15A, PPP1R18, PPP1R3B, PPP1R3E, PPP2R2C, PPP3CB, PPRC1, PRAG1, PRDM8, PRELID1, PRICKLE1, PRICKLE2, PRKAR1B, PRKCE, PRKD1, PRNP, PROC, PROM2, PROS1, PROSER2, PRR5-ARHGAP8, PRR5L, PRRG4, PRRT2, PRSS12, PRSS35, PRTN3, PRX, PSAT1, PSCA, PSD, PSD4, PSMC3IP, PSORS1C1, PSPN, PTEN, PTGER4, PTGES, PTK2B, PTPRD, PTPRF, PTPRM, PTPRO, PTPRU, PTX3, PUS1, PUSL1, PVR, PWWP2B, PXDC1, PXDN, PXN, PYGO1, PYGO2, PYROXD1, QPCT, QSOX1, QTMAN, RAB15, RAB17, RAB19, RAB26, RAB27B, RAB35, RAB38, RAB39B, RAB3B, RAB3D, RAB3IL1, RAB40B, RAB41, RAB42, RAB5IF, RAC2, RAD21, RAD21L1, RAD50, RAD54B, RAI14, RALGPS1, RAPGEF1, RASGRF1, RASSF1, RASSF2, RASSF4, RASSF8, RBCK1, RBL2, RBM27, RBM4, RBM43, RBM47, RBPMS2, RCOR2, RCSD1, RELL2, RELT, RESF1, RFK, RFTN1, RFX3, RGMB, RGS10, RGS11, RGS19, RGS2, RGS3, RGS5, RGS9, RHBDF1, RHEX, RHOC, RHOD, RHOG, RHOU, RHPN1, RIBC1, RIMS1, RIN1, RIPK4, RIPOR1, RIPOR3, RNASET2, RND3, RNF126, RNF139, RNF141, RNF182, RNF19B, RNLS, ROBO3, ROBO4, ROPN1B, ROR1, RPH3AL, RPS25, RPS6KA4, RPS6KA6, RPUSD1, RRAD, RRAGD, RRP12, RRP7A, RRP9, RRS1, RSAD1, RSBN1, RSPH4A, RTBDN, RTL5, RTN4R, RTN4RL1, RUMY3, RUSC2, RWDD2A, S100A3, SAA1, SACK1A, SACK1B, SALL4, SAMD11, SAMD14, SAMD9, SAMD9L, SAMTOR, SBSPON, SCAI, SCAMP3, SCAMP5, SCARA3, SCARA5, SCARB1, SCARF1, SCART1, SCD, SCEL, SCG2, SCML1, SCRN2, SDCBP2, SDHAF3, SEC14L5, SECISBP2, SELENOM, SELPLG, SEMA3A, SEMA3D, SEMA3G, SEMA4A, SEMA6A, SEMA6C, SEMA7A, SENP7, SERINC2, SERPINA1, SERPINB8, SERPINE1, SERPINE2, SERPINH1, SESN2, SFR1, SFXN3, SGK2, SGPP2, SGSH, SGSM1, SGTA, SH2B3, SH2D4A, SH2D5, SH3BGRL, SH3BGRL2, SH3BP1, SH3RF1, SH3RF2, SHANK1, SHH, SHISA2, SHISAL1, SHROOM2, SHROOM4, SIGLEC15, SIM2, SIRPB1, SIRPB2, SIX5, SKIDA1, SLC10A3, SLC12A4, SLC12A5, SLC12A7, SLC15A3, SLC16A13, SLC16A2, SLC16A4, SLC17A5, SLC19A1, SLC1A4, SLC1A5, SLC22A17, SLC22A3, SLC22A4, SLC25A19, SLC25A22, SLC25A25, SLC25A42, SLC25A48, SLC26A4, SLC29A4, SLC2A3, SLC2A6, SLC35C1, SLC37A1, SLC38A2, SLC38A3, SLC39A8, SLC3A1, SLC3A2, SLC43A1, SLC47A2, SLC4A11, SLC5A2, SLC5A3, SLC67A1, SLC6A16, SLC6A17, SLC6A20, SLC6A9, SLC7A5, SLC9A1, SLFN5, SLFNL1, SLITRK4, SLITRK5, SLITRK6, SLPI, SLX9, SMAD6, SMAD7, SMAD9, SMAGP, SMARCD3, SMIM24, SMIM26, SMIM3, SMKR1, SMN1, SMO, SMOX, SMPDL3B, SMTN, SMURF2, SNAPC4, SNCG, SNN, SNX19, SOX15, SOX4, SP1, SP6, SPA17, SPACA6, SPAG4, SPARC, SPATA6, SPC24, SPDYE3, SPEF2, SPEG, SPHK1, SPMIP9, SPN, SPNS2, SPNS3, SPOCD1, SPOCK3, SPON2, SPP1, SPRED3, SPSB1, SPTB, SPTBN2, SQLE, SRF, SRM, SRPK3, SSC4D, SSC5D, SSR3, ST3GAL1, ST6GALNAC4, STAC3, STAG3, STAMBPL1, STARD13, STARD8, STAT5A, STC1, STC2, STIM1, STON2, STUM, STX11, STX1A, STX3, STXBP4, SULT1A3, SULT2B1, SUSD2, SWT1, SYDE1, SYNE2, SYNE4, SYNGR2, SYP, SYT12, SYT16, SYT17, SYT7, SYT8, SYTL1, SYTL2, TAC4, TAF15, TAF9B, TAGLN, TAGLN2, TANC2, TAP1, TAPBPL, TBC1D2, TBC1D32, TBX19, TBX2, TC2N, TCAF1, TCAF2, TCEA3, TCN2, TCP11L2, TDRD3, TEAD2, TEAD4, TEKTIP1, TELO2, TENM2, TENM3, TENT5A, TENT5B, TERT, TESC, TESMIN, TET1, TFCP2L1, TFPI, TFPI2, TFRC, TGFA, TGFB1I1, TGFB3, TGFBI, TGFBR1, TGFBR3, TGM2, TGM4, THAP4, THBS1, THBS3, THSD1, TIAM2, TICAM1, TIGD1, TIGD2, TIMD4, TIMM22, TIMP2, TINAGL1, TIPE3, TJP2, TLCD1, TLCD4, TLDC2, TLE6, TLR3, TLR6, TM4SF18, TMBIM4, TMC5, TMC6, TMC8, TMCC2, TMCC3, TMEM11, TMEM130, TMEM132A, TMEM144, TMEM150C, TMEM154, TMEM158, TMEM168, TMEM169, TMEM178B, TMEM198, TMEM201, TMEM204, TMEM216, TMEM218, TMEM25, TMEM255B, TMEM278, TMEM37, TMEM38A, TMEM40, TMEM41A, TMEM47, TMEM51, TMEM54, TMEM59L, TMEM79, TMEM86A, TMEM92, TMEM98, TMOD1, TNC, TNF, TNFRSF10B, TNFRSF11A, TNFRSF12A, TNFRSF19, TNFRSF21, TNFRSF25, TNFRSF9, TNFSF10, TNFSF18, TNIP1, TNNT3, TOM1L2, TOMM40, TONSL, TOP2B, TOR4A, TOX2, TP53BP2, TP53INP1, TPM2, TPO, TRABD2A, TRAF1, TRAF2, TRAM1L1, TRAPPC6A, TRIB3, TRIM11, TRIM13, TRIM16, TRIM69, TRIM8, TRIP6, TRIQK, TRMT1, TRMT10A, TRMT61A, TSC22D3, TSKS, TSNARE1, TSPAN15, TSPAN18, TSPAN2, TSPAN4, TTC28, TTC32, TTC39A, TTLL1, TTLL6, TTYH2, TUBA1C, TUBA4A, TUBAL3, TUBB2A, TUBB2B, TUBB4A, TUBB4B, TUBB6, TUFT1, TXNDC16, TXNIP, TYRO3, UAP1, UBA7, UBALD1, UBE2L6, UBE2S, UBTD1, UBXN2B, UCN2, UCP2, UGT2B7, ULBP2, UMAD1, UNC13A, UNC13C, UNC13D, UNC5A, UNC5B, UNC5C, UPK1B, UPP1, URB1, USB1, USP27X, USP30, USP36, UTP4, VASH2, VAV3, VDR, VEGFC, VGF, VGLL3, VSIG10L, VSIR, VSTM1, VWA5A, WBP1, WDPCP, WDR1, WDR19, WDR77, WDR88, WDR97, WDSUB1, WLS, WNK2, WNK4, WNT10A, WNT10B, WNT2B, WNT5B, WNT7A, WNT7B, WT1, WWC1, XK, XKR9, XPO6, YDJC, YPEL1, YPEL2, YTHDC2, ZBED2, ZBED3, ZBED8, ZBTB22, ZBTB26, ZBTB41, ZBTB5, ZC3H10, ZC3H11B, ZC3H12A, ZC3H12B, ZDHHC14, ZDHHC8, ZEB2, ZFAND2A, ZFP14, ZFP2, ZFP30, ZFP36L2, ZFP37, ZFP62, ZFPL1, ZHX2, ZMIZ1, ZMIZ2, ZNF112, ZNF114, ZNF117, ZNF132, ZNF155, ZNF175, ZNF185, ZNF19, ZNF221, ZNF224, ZNF233, ZNF248, ZNF25, ZNF275, ZNF283, ZNF285, ZNF296, ZNF319, ZNF320, ZNF33B, ZNF345, ZNF362, ZNF396, ZNF404, ZNF408, ZNF419, ZNF429, ZNF432, ZNF433, ZNF440, ZNF485, ZNF493, ZNF503, ZNF518A, ZNF540, ZNF558, ZNF559, ZNF563, ZNF566, ZNF571, ZNF573, ZNF579, ZNF586, ZNF598, ZNF605, ZNF606, ZNF624, ZNF626, ZNF699, ZNF703, ZNF708, ZNF713, ZNF716, ZNF737, ZNF75D, ZNF776, ZNF790, ZNF792, ZNF81, ZNF83, ZNF846, ZNF853, ZNF862, ZNF883, ZNF888, ZNF891, ZNHIT2, ZNHIT3, ZNRD2, ZPR1, ZSCAN25, ZSCAN5A, ZSWIM5, ZSWIM6, ZYX
